Paper: PMC11486490
Gene lists read by software from the paper's tables and supplementary files (Rummagene). Names were converted to human gene symbols, whatever the organism studied; row order is not kept.

Column: elife-96575-supp7.xlsx-Sheet1-Ivashkiv_et_al_2014
Genes (11): IFNA13 IFNAR1 IFNAR2 IFNB1 JAK1 MX1 OAS1 PTK2 STAT1 STAT2 TYK2

Column: elife-96575-supp7.xlsx-Sheet1-Troiani_et_al_2022
Genes (6): CDKN1A CDKN1B CDKN2A CDKN2B CDKN2D SERPINE1

Column: elife-96575-supp7.xlsx-Sheet1-Danaher_et_al_2017_2018
Genes (5): CCL2 CCL3L1 CCL4 CCL7 CCL8

Column: elife-96575-supp7.xlsx-Sheet1-Franceschi_et_al_2014
Genes (6): CXCL8 IL1A IL1B IL1RN IL6 TNF

Column: elife-96575-supp7.xlsx-Sheet1-Hudgins_et_al_2018
Genes (9): CCL8 CXCL1 CXCL2 IL1A IL1B IL6 MMP12 MMP3 TIMP1
